Paper: PMC6349443
Gene lists read by software from the paper's tables and supplementary files (Rummagene). Names were converted to human gene symbols, whatever the organism studied; row order is not kept.

Column: oncotarget-10-198-s002.docx-0-Gene
Caption: best discriminate the subtypes, we found that the optimal set comprised 77 genes (see **Supplementary Table 1**)
Genes (76): ADAMDEC1, AGR2, AGTR1, AIM2, AR, BCL11A, BST2, CA12, CCL5, CD2, CD36, CDH1, CFD, CHI3L1, COL9A3, CXCL11, CXCL9, DHRS2, DPT, DSC2, EDNRB, ENPP2, EPHB3, ERBB4, EZH2, FGL2, FHL1, FOXA1, FOXC1, GABRP, GBP1, GBP5, GPX3, GZMB, HBB, HERC5, IGF1, IGSF6, IRX1, KCNK5, LAMP3, LEP, LPL, MEOX2, MIA, NAT1, OGN, PBK, PIP, PLAAT4, PLAT, PROM1, PSAT1, PSMB9, PTGER4, RHOH, SCARA5, SCUBE2, SEMA5A, SERPINB5, SFRP1, SIDT1, SLAMF7, SOX10, SPOCK1, SPON1, SRPX, STAT1, TAP1, TAP2, TFF1, TFF3, TIMP4, TSHZ3, TTYH1, ZBTB16
